Paper: PMC7131892 (part 33 of 222)
Gene lists read by software from the paper's tables and supplementary files (Rummagene). Names were converted to human gene symbols, whatever the organism studied; row order is not kept.

Column: NIHMS1554664-supplement-Sup_DataSet_5.xlsx-GO_SCZ-Unnamed_18
Caption: top of the list by performing an incremental enrichment analysis (Methods, see Supplementary Data 4–**5**)  Supplementary Data 5 Gene ontologies of brain disorder risk genes based on cMAGMA
Genes (274): AARS1, ABCA1, ABCB1, ACACB, ACHE, ACTR3, ADAM17, ADCY4, ADCYAP1R1, ADGRB3, ADRA1A, AFM, AGBL3, AGO2, AGO3, AKT3, ALDH3A2, AP1B1, AP4S1, APBA3, ARID1B, ASH1L, ASNS, ATP2B1, BATF, BAX, BCAS3, BMAL2, BMP7, C2CD2L, CACNA1C, CACNB1, CACNG4, CACTIN, CAD, CALR, CAPRIN1, CASP5, CASP8, CAV2, CCDC126, CCT2, CDK5, CELSR3, CENPM, CENPT, CEP192, CHMP4B, CHN1, CHRNA1, CHRNA4, CHRNB4, CKAP5, CLTCL1, CLU, CMPK1, CNOT1, COASY, COLGALT1, CPSF1, CPT1C, CREB1, CRYZ, CSK, CTPS1, CTTN, CUL3, CXCL9, DBH, DDX11, DDX20, DDX54, DDX6, DLG4, DLL1, DMC1, DNAH1, DNAH8, DNM1, ECT2, EEF1A2, EFNA4-EFNA3, EGFR, EIF2AK4, EIF5, ELAVL4, ELOVL4, EML1, EPN3, ERC1, ERO1B, EXOSC5, FCER1G, FCHO1, FGFBP1, FGFR1, FGFR3, FMOD, FZD3, GALNT16, GEMIN5, GJA1, GLUL, GNA11, GOPC, GRAP2, GTF3A, HARS1, HCK, HDAC9, HID1, HIP1, HMGA2, HNRNPD, HOMER3, HRAS, IFNA10, IFNA14, IFNA17, IL11, IL20RB, INHBA, IRF3, KCNA5, KCND3, KIF18A, KIF1B, KIF3B, KMO, LLGL1, MAD2L2, MAGI2, MAJIN, MAML1, MAN2C1, MAP2K5, MAPK1, MAPKAPK5, MAPRE3, MAX, MCHR1, MEIOB, MKKS, MKS1, MMP9, MRTFA, MTG2, MUSK, MYH7B, MYO9A, MZT1, NANS, NCALD, NCAPD2, NCAPD3, NCK1, NDST1, NEDD4, NEFH, NEUROD2, NFYC, NGEF, NLGN1, NME9, NPAS2, NR4A3, NSD1, NSG1, NTRK3, NTSR1, ODAD2, P2RX7, PAPPA2, PCDHB4, PCDHB7, PCGF3, PDE6A, PHF13, PHLDB2, PIK3C2A, PIK3C3, PKM, PLA2G3, PLAT, PMEPA1, PMVK, POLB, POPDC1, PPP1CC, PPP1R1B, PPP2R3A, PPP3CC, PRDX5, PRKCH, PRKD1, PTCD2, PTK2B, PTN, QKI, RAB10, RAB29, RABGAP1, RAD50, RANBP3, RB1, RHAG, RHOA, RNF168, RPL18, RPS5, RPTOR, SAR1A, SARS1, SATB2, SCAMP1, SELPLG, SEMA7A, SEZ6, SIRT2, SIRT4, SLC1A4, SLC30A9, SLC5A7, SMAP1, SMARCAL1, SNRPB2, SNX1, SNX13, SOS1, SPHK1, SQSTM1, SRRT, ST3GAL3, ST6GALNAC1, STAM, STMN4, STX1A, STX7, SUCLG2, SUFU, SYNDIG1, TAF4B, TAF6, TARBP2, TDG, TFB1M, TGFBR3, TIMM21, TMCO6, TMEM38B, TMOD2, TNC, TNFSF4, TNIP3, TNKS, TNRC6A, TOLLIP, TRA2B, TRAF1, TRAK2, TXLNA, UBA3, UBE3D, UGDH, UNC13A, USP14, USP5, VPS4A, VRK2, WASL, WBP11, YME1L1, ZAP70, ZFAND2B

Column: NIHMS1554664-supplement-Sup_DataSet_5.xlsx-GO_SCZ-Unnamed_19
Caption: top of the list by performing an incremental enrichment analysis (Methods, see Supplementary Data 4–**5**)  Supplementary Data 5 Gene ontologies of brain disorder risk genes based on cMAGMA
Genes (279): AARSD1, ABLIM1, ACADVL, ACHE, ACO2, ACOT2, ADAM10, ADSS2, AHNAK, ALDH3A2, AMBRA1, ANK1, ANK3, ARHGEF2, ASCL1, ATF4, ATG5, ATP11A, ATP2C1, AVP, AXIN1, B2M, B3GNT7, BAX, BCAR1, BEND6, BMP6, BRD8, CALCOCO1, CALM2, CALR, CAMK2B, CAPN3, CASP6, CASP8, CBLB, CCDC47, CCNB1IP1, CDC20, CDC25C, CDC42, CDKN2A, CEBPA, CENPA, CHCHD2, CHRNA3, CHUK, CIB1, CISD2, CLP1, CNOT1, COMT, COPZ1, CPNE6, CREB1, CTCF, CTPS1, CUL3, DDHD2, DDX55, DERL2, DGCR8, DLG1, DLG4, DMPK, DNAH6, DNAJC8, DNM1, DRD2, DSG2, DYNC2I1, ECE1, EEF2K, EHD3, EIF3I, ELN, EMX1, EPO, ERP29, ETAA1, EVC, EVI5, EXOSC7, FAF2, FES, FKBP1A, FNIP2, FUT1, FZD3, GCNT4, GGA2, GLI3, GMDS, GNAO1, GNL3, GPM6A, GRIN3B, GRP, GSTZ1, GUCY1B1, GUCY2D, H2AZ1, HCK, HFM1, HIP1R, HMMR, HSP90AB1, HSPA4, HSPD1, HTR2A, ICE2, IFNA13, IFNA2, IFNA4, IGF2BP3, IKBKB, ITCH, JADE2, KCNQ2, KDM2B, KIF16B, KIF22, KIT, KLC3, LGALS3, LRP1, LY6K, MAEA, MAGI2, MAGI3, MAP2K3, MAPK3, MASTL, MCM6, MECOM, MKS1, MSX2, MTERF4, MTMR4, MYL12A, MYO10, NAA11, NABP2, NBN, NCAPD3, NCSTN, NDFIP1, NDUFB2, NDUFB3, NEK4, NGLY1, NLGN1, NLK, NME6, NPC1L1, NR1H4, NRIP1, NSUN2, NTRK3, NTSR1, NUCLEOLIN, PABPC1L, PACSIN2, PALM, PAX5, PAX7, PCCB, PCDHB8, PDE10A, PDE6B, PHF14, PKD2L2, PLAA, PLEKHM2, PLOD1, PNKD, POFUT1, POLB, POLR1A, POSTN, POU2F1, PPIP5K1, PPP1CB, PPP1CC, PPP1R1A, PPP1R9A, PRDM1, PRKCZ, PRMT1, PSD, PTK2B, RAB3A, RABGAP1L, RAP1A, RARG, RBBP5, RBM15, RBX1, RC3H1, RGS4, RHOA, RNF11, RNF41, RPAIN, RPAP2, RPH3A, RPS17, RPS6KA2, SARS1, SCAMP1, SCN7A, SDF2L1, SEMA3C, SF3B2, SGIP1, SIRT2, SKIC8, SLC19A2, SLC1A3, SLC22A2, SLC25A20, SLC26A4, SLC39A5, SLC8A1, SLC8A3, SLIT2, SMAP1, SMC5, SNRPA1, SPA17, SPAST, SPEN, SPI1, SREBF2, SRF, SRSF6, ST3GAL3, STAT1, SULF1, SUPT5H, TBC1D10A, TBC1D5, TERF2, TET2, TGFB2, THOC3, TIGAR, TMED2, TMEM43, TNK2, TNRC6B, TNRC6C, TOR1A, TP73, TRAF2, TRAF3, TRMT61B, TRPM5, TSG101, TTBK2, TTLL1, TWF2, TYK2, UBA6, UCKL1, UNC13A, USP31, USP36, VAV3, VPS36, VPS37B, VPS4A, YKT6, YWHAE, ZBTB14, ZDHHC14, ZFP36, ZMAT4, ZMYND11

Column: NIHMS1554664-supplement-Sup_DataSet_5.xlsx-GO_SCZ-Unnamed_20
Caption: top of the list by performing an incremental enrichment analysis (Methods, see Supplementary Data 4–**5**)  Supplementary Data 5 Gene ontologies of brain disorder risk genes based on cMAGMA
Genes (268): ACADVL, ACD, ADD2, AGBL2, AMFR, ANAPC13, ANKRD13A, AP1S1, AP2A1, AP3B2, APC, APP, ARCN1, ARG1, ARHGAP31, ARHGDIA, ARHGEF7, ARPC3, ARRB2, ATL3, ATP2B2, ATP5F1D, B3GNT3, B4GALT5, BAMBI, BIRC5, BMAL1, CACNA1A, CACNG4, CALM2, CASP3, CCL21, CDC37, CDC73, CDK12, CDK5R1, CENPT, CENPX, CHRNA2, CHRNA4, CHRNB4, CIT, CLINT1, CLTA, CNOT4, CPT1B, CRH, CRMP1, CSK, CTDP1, CUL3, CXCR4, DCUN1D2, DDX11, DDX20, DDX59, DERL1, DERL2, DHPS, DHX9, DNAH7, DNAJB9, DNM2, DPEP2, DSG2, DUS2, EEF1A2, EHD1, ELAVL1, ELL3, ELOVL3, ENO1, EP300, EPB41L4B, EPHX2, EPO, EXOSC5, FGF8, FKBP1A, FLOT2, FLRT3, FLT4, FOXO3, FUT2, FUZ, FZD3, GAL, GAL3ST1, GALNT3, GCH1, GEMIN2, GLI2, GLUL, GOSR2, GOT2, GSPT1, GUCY2C, H3C13, HACD3, HAX1, HEY1, HEYL, HMGCR, HOMER2, HOPX, HRH2, HTR2B, ICE1, IFNA1, IFNA17, IFT88, IL6, IL6R, ILKAP, IREB2, ISL1, ITCH, ITSN1, JPH1, KAT2B, KIF16B, KIF1B, KIF20B, KIF23, KIF2A, KIF3A, KIF3C, KLF6, KMT2A, LDB1, LEMD3, LFNG, LRP2, LRP4, LSM1, LYL1, MAPK1, MAPK3, MAST4, MBTD1, MED1, MEF2C, MEGF8, MMP9, MMS22L, MRAP2, MRI1, MRPL44, MVB12A, MXD1, NDE1, NDUFA8, NEK7, NFYC, NGFR, NME1, NME6, NME9, NRCAM, NRGN, NRIP1, NRXN1, NSG1, NSUN2, NTF3, NTRK3, OGFOD1, OMD, OPRD1, PARD6A, PCDHB10, PDE4B, PDE4D, PDE5A, PDIA3, PHF2, PICALM, POLB, POLR3F, POP7, PPARG, PPP1CC, PPP2R2A, PPP6R3, PRKCZ, PRMT5, PRPF4, PSEN1, PTCD2, PTEN, PTGIS, PTK2B, PTPRH, RAB11FIP3, RAB29, RABGGTA, RAF1, RALBP1, RAMP3, RANBP1, RANGAP1, RAPGEF1, RASGRP1, REC8, REG3G, RELA, RFWD3, RNF112, RNF8, ROGDI, RORA, RP1, RPL5, RPS6KB1, RPTOR, SCFD1, SCN5A, SEMA3D, SETD1A, SEZ6, SEZ6L2, SF3B2, SF3B4, SHANK1, SHH, SIKE1, SIPA1, SKAP1, SLC26A3, SLC27A5, SLC38A2, SLC38A7, SLC5A7, SMC5, SMG7, SNAP23, SNAP91, SNX17, SORBS1, SPDL1, SPO11, SPTBN1, STAM, TENM2, TGFB1, THBS1, TLR9, TMEM33, TNFRSF1A, TNK2, TP53INP2, TPR, TRPC4, TSPAN17, TUT4, UAP1, UNG, USP13, USP42, USP7, VPS26B, VPS4A, XBP1, XRCC5, XRN2, YWHAE, ZDHHC20, ZFYVE21

Column: NIHMS1554664-supplement-Sup_DataSet_5.xlsx-GO_SCZ-Unnamed_21
Caption: top of the list by performing an incremental enrichment analysis (Methods, see Supplementary Data 4–**5**)  Supplementary Data 5 Gene ontologies of brain disorder risk genes based on cMAGMA
Genes (264): ABHD17B, ACAT1, ACER3, ACTR3, ADCY3, ADORA2A, AGO1, AHI1, AJUBA, ALKBH5, AP1S1, ARFGEF2, ARHGAP15, ASPH, ATAD2B, ATP1A2, ATP8B1, ATXN3, B4GALT3, BBS10, BCL10, BIN1, BRCA1, BTBD7, C1GALT1, CACNA1D, CACNA1S, CACNB1, CACNG6, CAD, CALM2, CALR, CANX, CASP7, CASQ1, CBFB, CCDC62, CDC14B, CDC16, CDC25C, CDC42, CDK12, CDK4, CDKN1B, CELF3, CERT1, CHEK2, CHMP7, CIT, CKAP2, CKS2, CLASP2, CLTA, CNIH1, COL11A1, CPEB1, CPNE6, CPS1, CTNNA2, CTNS, DDC, DDX54, DLG1, DLG4, DMPK, DNAH3, DNAJA1, DNAJB1, DNAL1, DNM1, DNM2, DPPA3, DUSP6, DYNLL1, ECM1, EIF2B3, EIF4EBP2, ELOA2, ELOB, ELP2, EME1, EPHA3, EPHA7, EPHA8, ERCC8, ERP29, F7, FGF8, FOXP1, GATAD2B, GDAP1, GIGYF2, GLI1, GLI3, GNA12, GOSR1, GPM6A, GSK3A, GSX2, H2AC20, HEY1, HSCB, HSD17B4, HSF2, HSP90AB1, IDE, IFNA4, IFNA7, IFT25, IKBKB, IL33, IP6K1, IPO13, IREB2, ITGB1, JMJD6, KANK1, KANSL3, KCNQ1, KIF20A, KMT5A, LIMS2, LIN7B, LNPEP, LRP1, LRP5, MAP1LC3A, MAP2, MAP4, MED15, MEF2C, METTL1, METTL3, MGAT3, MGAT4C, MOS, MOV10, MPL, MRPS7, MSH4, MYL9, MYO5A, MYOC, NAE1, NCF4, NCOR2, NDUFA13, NDUFA5, NDUFB7, NEK6, NFE2L2, NGF, NME2, NME9, NOTCH1, NRG1, NRXN1, NSG2, NSUN6, NTRK3, NUDT21, OAS3, OAZ1, ODAD1, PAN2, PARP4, PCDHB14, PCK1, PDE4B, PDE6H, PDGFB, PHF23, PIBF1, PIH1D1, PIK3C3, PKD2L2, PKLR, PKP2, PLCG1, POLD3, POU1F1, PPARGC1A, PPP2R5E, PPP3CA, PRKAR2A, PRKCA, PRKCH, PRKCQ, PRMT1, PROCR, PROX1, PRSS8, PSCA, PSMA3, PSMA4, PSME4, PTGIS, RAB29, RAB3A, RAD51C, RBPJ, RNASEH2B, RNF185, RORA, RPA2, RPGRIP1, RPL31, RPS6KA2, RPTOR, RTN4, SCRIB, SEC22C, SEZ6L, SF3A1, SF3B5, SH3BP1, SH3YL1, SIRT2, SIX4, SLC12A4, SLC17A6, SLC17A7, SLC25A19, SLC30A9, SLC35A3, SLC35D2, SLC5A6, SNAP23, SORCS3, SPAG5, SPTBN1, SPTLC1, SPTSSB, SRPK2, STAMBP, STRIP1, STX7, SYNE4, SYT1, SYVN1, TAOK2, TBC1D1, TDG, TLR2, TNKS, TOP1, TOP2B, TP53BP2, TRAF6, TUT7, TYK2, UBE4B, UBQLN4, UNC13D, UPP1, USP46, VKORC1, VPS35L, VPS37B, VRK1, XBP1, YRDC, ZEB2, ZFAND5

Column: NIHMS1554664-supplement-Sup_DataSet_5.xlsx-GO_SCZ-Unnamed_22
Caption: top of the list by performing an incremental enrichment analysis (Methods, see Supplementary Data 4–**5**)  Supplementary Data 5 Gene ontologies of brain disorder risk genes based on cMAGMA
Genes (253): AARS1, ABCC2, ACACB, ACTR1B, ADORA2A, AGO2, ALX4, ANAPC11, AP3B2, APAF1, ARID1A, ARID5A, ATG5, ATL1, ATP2B4, AURKB, B3GALT2, BARHL2, BAX, BBS12, BCL2, BCL2L12, BIN1, BIRC5, BMP7, BNIP1, CACNA1A, CACNA1S, CACNB2, CANX, CASP4, CAV2, CCDC88A, CCSER2, CD40, CD46, CD53, CELF1, CHD2, CHRD, CHRNA2, CHUK, CLTCL1, CLU, CORO1A, CTH, CUL3, CUL7, DAZAP1, DBR1, DGKI, DHX9, DIS3, DKK1, DLC1, DLK2, DLL1, DNAI1, DPYSL2, DRD2, DRD3, DST, DVL1, DYNC1I1, EDN2, EEF2K, EIF3E, ENGASE, ENTREP3, EPHA4, ERBB2, EVI5, EZH2, FCGRT, FCHSD2, FECH, FKBP1B, FOXA2, FOXO3, GCDH, GCKR, GCNT1, GNAS, GNAT1, GNS, GPR61, GRIK5, GRIN2A, GSTO1, H2AC21, HCN3, HIF1A, HIP1, HMGCR, HNRNPA2B1, HOXA5, IFNA14, JAK3, KIDINS220, KIF16B, KIF1B, KIF21B, KIFAP3, LATS1, LRP1, LRP2, LSM1, LY6D, MAP3K13, MAPK3, MAPK8IP1, MARK2, MARS2, METTL21A, MINDY2, MKS1, MNAT1, MTMR3, MTREX, MUC1, MUS81, MVB12A, MXD1, N4BP2, NAGK, NCAN, NDE1, NDUFA10, NEDD4L, NFASC, NFYC, NGLY1, NLRC5, NR1H3, NRP1, NUDC, NUDT21, OAS2, P2RX2, P3H2, PACSIN2, PBX1, PCDHB12, PDE3B, PDE5A, PDE6C, PEPD, PER2, PEX5, PIGS, PIK3C3, PKM, PLEKHA1, PLOD3, PNLDC1, POLD3, PPP1CB, PPP4C, PPP4R1, PRDM14, PRKCD, PRKCZ, PRMT7, PROX1, PRPF8, PSEN1, PSENEN, PSMC4, PTPN6, RAB13, RAB21, RAB27A, RAD50, RANBP3, RASD1, RBCK1, RBP4, REG3A, RHOA, RNF43, RNF8, ROS1, RPL23, RPS6KA2, SALL4, SCRIB, SCYL2, SEC22C, SEMA4C, SEPTIN4, SETD5, SFRP2, SGIP1, SH2D6, SH3RF1, SHANK3, SIPA1, SIPA1L1, SIRT2, SLC12A2, SLC12A5, SLC1A6, SLC25A17, SLC3A1, SMAD3, SNCA, SNRPD3, SORL1, SRPK1, STAMBP, STX2, STX7, SUMO1, SUPT4H1, SUPT7L, TBC1D2, TBX2, TBX6, TCF3, TENM2, TET3, TIMM9, TONSL, TOR1A, TRDN, TRIM54, TRIM8, TRNT1, TRPC4, TRPM3, TTBK1, TTLL6, TUBGCP6, TXK, UBE2D2, UBE2F, UCKL1, UPP1, USH2A, USP5, VAPA, VMA22, VPS35, VPS37A, VTI1B, WAC, WBP11, WDR1, WNT4, WNT8A, ZAP70, ZMYND11, ZMYND8

Column: NIHMS1554664-supplement-Sup_DataSet_5.xlsx-GO_SCZ-Unnamed_23
Caption: top of the list by performing an incremental enrichment analysis (Methods, see Supplementary Data 4–**5**)  Supplementary Data 5 Gene ontologies of brain disorder risk genes based on cMAGMA
Genes (244): AADAT, ACD, ADD2, ADRM1, AFF1, AGAP3, AGT, AKAP6, ALDH18A1, ALKBH2, ANAPC1, APP, ARFGEF2, ARHGAP28, ASCC1, ATG13, ATP6V0A1, ATP6V1G1, AXIN1, B3GALNT2, B3GNT6, BAX, BIN1, BMP7, BNIP1, BOLL, BTBD18, CACNG8, CALD1, CAPZA1, CARD11, CARD18, CAV1, CCL21, CCN1, CD14, CD274, CDIP1, CENPA, CENPS, CFHR2, CHI3L1, CHMP7, CHST12, CHST5, CIART, CLTCL1, CNOT12, CNOT7, CPEB1, CPSF1, CTDP1, CUL1, DCUN1D3, DDB2, DDR2, DDX27, DNAH5, DNAI3, DNAJA3, DNM2, DNMT3A, DRD2, DRD3, DYNC1I2, DYRK2, EDEM2, EEF1D, EEF1E1, EEF2K, EFNB2, EHD1, EIF2AK2, ELAC1, EMG1, ENO1, EP300, EPO, EPS15, ERBB4, FCHO1, FKTN, FMNL2, FOXC1, FSTL3, GAL, GATA2, GDF3, GGA3, GIP, GLI2, GNMT, GPC1, GRAP, GUCY1A2, H2BC21, HCN4, HIP1, HRH3, HSP90AB1, HSPD1, ICAM1, IFNA13, IFT27, INAVA, ISL1, ITPR1, JAG1, JAM3, KALRN, KANSL1, KCNJ11, KIF17, KIF2B, KITLG, KMT5C, KTN1, LAMTOR1, LIG4, LONP1, LRP1, LZTS1, MAML3, MAN2A2, MAP1LC3A, MAPK15, MAPRE3, MBD3, MCCC1, MDM4, MED1, MED17, MGAT1, MLC1, MOV10L1, MRE11, MSH6, MTMR2, MTMR3, MYH10, MYO15A, NCOA6, NDUFA2, NEURL1, NFIB, NHERF1, NKX3-1, NLGN1, NME1, NOS1, NPTN, NRP1, NTSR1, OMA1, P2RX7, PALS1, PALS2, PARD6A, PCDH8, PCLO, PDE11A, PDE1C, PEX16, PNPLA8, POLB, POLD3, POLR1B, POT1, PPARG, PPP1R9B, PPP2R2B, PRIMPOL, PRKCZ, PSME4, PTGER1, PTPN6, RAB2A, RAB3A, RASAL2, REXO1, RGS9, RNF111, ROBO1, RPS5, RREB1, RTN4, S1PR1, SART1, SCNN1G, SEC14L2, SEC23A, SERPINB6, SERPINE1, SF3A1, SIRT5, SLC17A8, SLC25A32, SLC27A2, SLC44A2, SLC8B1, SMARCD3, SNAP91, SNCA, SNF8, SNU13, SNX27, SPI1, SRF, STAR, STAT1, STIMATE, STX1B, STX4, SYT1, SYT4, TACR1, TGFBR3, TIMM50, TIMM9, TMBIM6, TMEM109, TNKS2, TPR, TRIO, TRIP13, TRIT1, TRMT9B, TRPM3, TTLL1, TTLL11, UBE2B, UBE2K, UCKL1, USP28, USP4, VPS35, VPS4A, WAPL, WASL, WNT3, XRCC5, YWHAE, ZC3H8, ZFAND5

Column: NIHMS1554664-supplement-Sup_DataSet_5.xlsx-GO_SCZ-Unnamed_24
Caption: top of the list by performing an incremental enrichment analysis (Methods, see Supplementary Data 4–**5**)  Supplementary Data 5 Gene ontologies of brain disorder risk genes based on cMAGMA
Genes (231): ACOX1, ADCY2, ADRB1, AGBL4, AGO3, AGT, AHSA1, ANKZF1, ANP32B, ARHGAP15, ARMC7, ARRB1, ATCAY, ATP2B1, ATP6V0A4, AXIN1, BAX, BDP1, BEST2, BTBD1, BUB1B, CACNA1A, CACNA1C, CACNA1I, CALM3, CAMLG, CASQ1, CATSPER2, CCL21, CDC42, CDH24, CDK5R1, CELF4, CEMIP, CHKA, CHMP2A, CHMP4B, CHN1, CHRNA1, CHURC1-FNTB, CIRBP, CNGA4, CNOT7, CNOT8, CREB3L1, CSE1L, CTHRC1, CYLD, CYP1A1, DDX1, DLG4, DLL1, DMAC2, DNAH8, DRD3, DYDC2, EDN1, EFNA3, EFNB2, EGR1, EIF3B, ELAVL4, ELOVL7, EML1, ENO1, ENY2, EPB41, EPN2, EPO, ERAL1, ERCC4, ERCC8, ERO1B, FGFR1, FIGN, FOLR2, FUT8, GALNT7, GATB, GCAT, GLUL, GMIP, GUK1, H1-10, HDAC9, HES5, HIKESHI, HIP1, HIP1R, HM13, HOOK3, HSP90AB1, HSPA9, IFNA17, IFNA6, IL6ST, JAG1, JAKMIP1, JHY, KAT2B, KCNK2, KIAA0586, KIF14, KIF18A, KIF2C, KIRREL3, LIMK1, LIPE, LRP6, LUM, MAN1A2, MAP2, MAP3K20, MAPK3, MAPT, MARK2, MDM2, MEN1, MLH3, MMP9, MTMR2, MYH10, MYH7, NANOG, NCK1, NDUFB5, NEGR1, NHERF1, NME1, NME2, NOD2, NPR2, NRXN1, NTN4, NTSR1, NUCKS1, NUP85, PABPC4, PACSIN2, PADI2, PAX8, PDE7B, PHACTR3, PHF5A, PHOX2B, PKP2, PLEKHA1, POLD1, POLR2B, PPIF, PPIL2, PRKCA, PRKCZ, PSD, PTGES3, PTN, PTPN11, RAB3GAP1, RAD51, RC3H2, RELA, RPA1, RPE65, RPGRIP1L, RPP30, RPS13, RPS6KA2, RTEL1, SCIMP, SEC14L1, SEC16A, SKI, SLC1A1, SLC26A4, SLC35C1, SLC6A11, SLC9A1, SLIT3, SNAI2, SNX8, SPAST, SPRY2, SPTLC1, SRD5A1, SREBF1, SSU72, STH, STPG4, STRN, STYK1, SYT5, TACSTD2, TBC1D10A, TCP1, TERF2, TFR2, TGFB1, THBS4, THRB, TMEFF2, TNC, TOP1, TRAF6, TRIM9, TTBK2, TTK, TTLL12, TUT7, TWSG1, TYR, UBE2L6, UBQLN1, UCN, UFD1, UNC13D, USP34, VAMP4, VEGFA, VPS28, VPS36, VPS37A, VTI1A, VTI1B, WBP2, WDFY3, WNT5A, WRN, YBX3, ZBTB7B, ZFAT, ZNF638

Column: NIHMS1554664-supplement-Sup_DataSet_5.xlsx-GO_SCZ-Unnamed_25
Caption: top of the list by performing an incremental enrichment analysis (Methods, see Supplementary Data 4–**5**)  Supplementary Data 5 Gene ontologies of brain disorder risk genes based on cMAGMA
Genes (227): ABCC2, ADAMTS2, ADCY2, ADCY9, ADGRG1, ADGRL3, AGO1, AGO4, ANAPC10, ANAPC4, AP1M1, APBA1, APBA2, APC, APOBEC1, ARID1A, ARID1B, ATAD1, ATP2B2, AVP, BCAT1, BCKDHB, CACNA1C, CASQ2, CC2D2A, CCSAP, CCT6B, CDC42, CDH11, CDH3, CIART, CNOT11, COL11A1, CPEB1, CRIPT, CRP, CSGALNACT1, CTNNA2, DAZAP1, DCTN3, DIS3, DLK1, DNAI2, DNAJC3, DNMT3B, DPH2, DRD3, DYNLRB1, EEA1, EFNA5, EIF4H, ELOVL7, EPC1, EPHB2, ERBB2, FKBP1A, FLOT2, GALNT2, GEMIN5, GJB6, GLCE, GNGT1, GOSR1, GPER1, GRHL2, GSK3A, GSS, H4C16, HDAC7, HIP1R, HPN, ICE1, ID4, IFNA4, IFNA8, IFT52, IK, INA, KCNB1, KCNC1, KCNQ2, KDELR3, KERA, KIF18A, KIF22, KLC1, KLF6, KYNU, LALBA, LAMA5, LARP1, LIPC, LMTK2, LOXL1, LRRC8A, MACF1, MAN2A1, MAP1A, MAP1LC3A, MAP2K7, MAP3K20, MAPK15, MAPK8, MDM2, MEN1, MINDY1, MND1, MPP2, MRTO4, MYO15A, MYO3A, MYO9A, NCKAP1, NDE1, NDUFA9, NEDD4L, NFATC3, NME2, NOTCH1, NR4A2, NTRK3, NUP85, OAS1, OGA, OPRM1, PCM1, PCNA, PDE3A, PDGFRB, PDZK1, PF4, PHF23, PHLPP2, PICALM, PIGU, PLAA, PMPCB, POLB, POLG, POPDC3, PPM1L, PPP1CC, PPP1R36, PPP2R3C, PREX2, PRKD1, PRKD2, PRKDC, PRKN, PRPF6, PRSS27, PSEN2, PTGIS, PTPRC, PYGL, RAB34, RAB3GAP2, RACGAP1, RBBP5, RELN, RFWD3, RGS17, RHBG, RIGI, RIMS1, RNF185, RP1, RPP38, RPS3, RPS6KA2, RSPH4A, RUSC1, SCARF1, SCN1A, SCN9A, SCNN1B, SEC23B, SETD6, SF3A1, SGSM3, SLC25A12, SLC8A3, SMARCD1, SMG7, SNF8, SNX5, SPHK1, SREBF1, SRF, SSH1, ST13, ST3GAL4, STAR, STAT1, STAT6, STK4, STOML2, STRN4, STX12, STXBP1, SUPT5H, SYNE1, SYT11, TAB1, TBC1D5, TBL2, TCP1, TERF2, TJP1, TNFRSF4, TNK2, TRPV4, TSPAN15, TUT4, UBAP1, UCHL5, VCP, VIL1, VKORC1L1, VTI1B, WASL, WNT4, WNT5A, XAB2, ZAP70, ZEB2, ZNF281

Column: NIHMS1554664-supplement-Sup_DataSet_5.xlsx-GO_SCZ-Unnamed_26
Caption: top of the list by performing an incremental enrichment analysis (Methods, see Supplementary Data 4–**5**)  Supplementary Data 5 Gene ontologies of brain disorder risk genes based on cMAGMA
Genes (220): ABCA7, ACVR2B, ADCY2, AGBL5, AGMAT, AJUBA, AKAP6, ANAPC16, ANK3, AP3B1, ARHGEF2, ARPC3, ATL2, ATP13A2, B3GALNT1, BAG1, BAG5, BARX2, BAX, BCAR1, BDNF, BMPR1B, BTG2, CALB1, CANX, CAPN3, CCT7, CD14, CDC45, CDK5, CENPA, CENPX, CEP162, CHCHD3, CHMP6, CHRM3, CHRNB2, CHST4, CIRBP, CISD2, CLASP2, CLCN3, CLSPN, CUL3, CYLD, DCT, DHX9, DLG1, DNAJA1, DNAJB1, DNAL4, DNHD1, DRD2, EED, EGF, EHD4, EIF3A, ELOA2, ERC1, ESPL1, F3, FANCM, FCSK, FGF9, FGFR2, FKBP1A, FKBP1B, FKBP3, FOXO1, GABPA, GALNT18, GPLD1, GPM6A, GSTP1, GSTT2B, H3C14, HADHA, HCN4, HEY2, HNRNPA1, HOMER1, HP1BP3, HPCA, IFIT3, IGF2BP1, IL6, JKAMP, KCND3, KCNJ11, KIF16B, KIF20A, KIF25, KIF3A, KIRREL3, KITLG, KLHDC3, KMT2A, LIN7B, LIN7C, LLGL2, LONP1, LRP5, LRSAM1, LTK, LY6H, MAIP1, MAPK1, MAPK10, MAPK3, MAPK8, MARVELD3, MED1, MEF2A, MGRN1, MOV10L1, MYO15A, NCALD, NCAPD3, NCSTN, NDE1, NDUFB10, NEDD4, NEURL1, NEUROD2, NOP58, NPAS2, NPPC, NRBP2, NSF, NSG1, OAT, OSR1, PAFAH1B3, PAPOLA, PAX2, PDE4B, PEX2, PHB1, PHF21B, PHF5A, PICALM, PLA2G4F, POT1, PPIF, PPM1F, PPM1M, PPP1R3B, PPP6R3, PRKAG2, PTCD2, PTK2B, PTN, PTPA, RAP1A, RASGRP1, REEP1, RERG, RGS4, RHOA, RHOH, RNASEL, ROBO2, RPP14, SACS, SALL1, SATB2, SCYL2, SDK1, SETD1B, SH2B2, SHANK3, SLC1A2, SLC25A20, SLC38A2, SLC38A7, SLC8B1, SMYD2, SNPH, SNRNP70, SNRPA, SNU13, SPATA7, SPI1, SPO11, SPRY1, SPTLC2, SQSTM1, STAC, STIL, STUB1, SYT11, TAF12, TBC1D2, TCF3, TGFB1, TMEM108, TNNC1, TOM1L1, TRIB3, TRIM13, TRIM9, TRPC4AP, TRPM5, TTLL13, TUBGCP4, UBE2D1, UCN, USP35, VAMP8, VAPA, VAV3, VPS28, VPS4A, WBP2NL, WHRN, WNT8A, WWP2, XBP1, ZHX3, ZNF143

Column: NIHMS1554664-supplement-Sup_DataSet_5.xlsx-GO_SCZ-Unnamed_27
Caption: top of the list by performing an incremental enrichment analysis (Methods, see Supplementary Data 4–**5**)  Supplementary Data 5 Gene ontologies of brain disorder risk genes based on cMAGMA
Genes (215): ABCF2, ACOX3, ACSBG1, ACTB, ACTR10, ADAM17, ADD2, AGT, AJUBA, ALCAM, AMBRA1, ANAPC4, ANK2, ARFIP2, ARHGAP28, ARHGEF5, ARID1A, ARL6IP5, ARPC3, ARPP19, ARRB1, ARTN, ATP2A2, ATP5PF, ATP6V0D1, B3GNT2, B3GNT7, BNIP3L, BRD1, CASP1, CBR4, CC2D2A, CCL19, CENPL, CEP250, CEP55, CFHR2, CHD1, CHST4, CKAP2, CPEB3, CRK, CXCL10, DAZAP2, DDX56, DKK1, DLG2, DLST, DNAH2, DNM2, DRC9, DRD2, EFNA1, EP300, EPHA7, ERBB3, ERLIN1, ESAM, EXTL2, F2, FABP3, FAM20C, FSCN1, GABRA2, GALNT3, GCK, GLS, GNB1, GNE, GPC1, GPC5, GSK3A, GSTM1, GSTP1, GUCY1A1, HACD1, HDGFL3, HHIP, HNRNPD, HSD17B1, HTR1B, IFIT2, INHBA, KARS1, KCNMA1, KDELR1, KDM4C, KIF2A, KIF3C, KIFAP3, KLC1, KLK5, LETM2, LMAN2L, LRP2, LTC4S, MAP1A, MAP3K11, MAPK1, MAPRE1, MAPRE3, MASTL, MGRN1, MICU1, MLH1, MSH4, MUS81, MXD1, MYH7, MYH9, MYO3A, MYOG, NAB2, NANS, NLGN1, NOP14, NOS1, NR4A3, NRG3, NRP1, NRXN1, NTRK2, NUCKS1, NUFIP1, PCSK9, PDCD6IP, PDE1B, PDE6G, PGM1, PICALM, PKP2, POP5, PPARG, PPEF2, PPP1R14B, PRDM16, PRICKLE1, PRKG2, PTK7, PTN, PTPRN, PYGB, RAB10, RAPGEF2, RBFOX1, RELA, RFX3, RIMS1, RNF103, RNF126, ROCK1, RPL23, RPL3, RPS11, RPS9, SAMD4B, SBF1, SEC16B, SEC22A, SERPING1, SF3A2, SH3GL3, SH3RF1, SIN3A, SIRT2, SLC17A7, SLC22A4, SLC44A5, SLF2, SLK, SLX4, SMAD4, SMC6, SPARC, SPOCK1, SREBF1, SREBF2, SRMS, SRPK2, ST8SIA5, STAG3, STX4, SUPT4H1, SYT6, TACR3, TCF4, TESC, TIMM44, TJP3, TNFAIP3, TOP3B, TOR1A, TRPA1, TRPC4, TTLL3, TXK, UBE2C, UBLCP1, UGGT2, USH2A, USP16, USP22, USP36, UVSSA, VPS33A, VPS37D, VTI1B, WASHC2A, WDPCP, WNT2, WNT4, XRCC3, YTHDF2, ZDHHC2, ZIC2

Column: NIHMS1554664-supplement-Sup_DataSet_5.xlsx-GO_SCZ-Unnamed_28
Caption: top of the list by performing an incremental enrichment analysis (Methods, see Supplementary Data 4–**5**)  Supplementary Data 5 Gene ontologies of brain disorder risk genes based on cMAGMA
Genes (213): ABL1, ACIN1, ACTB, ADCY1, AKAP9, AMDHD2, ANAPC2, AP1AR, AP3B1, APOC2, ARHGEF7, ARPC4-TTLL3, ASGR1, ASIC2, ATP6V0A1, ATP8B1, AURKA, B3GALT1, BABAM2, BICD1, BIN1, BMERB1, BNIP3, BTRC, CACNA1C, CACNA1D, CALB1, CALM3, CBFB, CD40, CDC37, CDC42, CDK5, CDK5R1, CDKN1B, CDON, CENPK, CENPS, CHMP6, CHRNA3, CHRNA7, CHRND, CKB, CNOT7, CNTN2, COL11A1, COPE, CUL1, CXCL11, CYTH2, DAB2, DCTN3, DDX46, DLG1, DMC1, DNAH1, DNAH14, DNAJA3, DNAJB14, DNAJC3, DRD5, EDN1, EEA1, EFNA5, EGFR, EIF2AK3, EIF3D, EME2, EPO, EXOC4, FEN1, GGA1, GMIP, GPR37, GRIN2D, GSTM5, GTF2H3, GUCA2B, H2BC18, HGS, HMGA2, HOMER1, HSPA9, IARS2, IFNA6, INHBA, ITGA8, ITPR2, JSRP1, KDR, KIF14, KIF1C, KIF22, KIF3B, KIRREL3, KLF16, KLK6, LEF1, LITAF, LRP1, MAF1, MAP2K4, MAP3K11, MAPK7, MAPRE3, MAVS, MEF2C, MEN1, MEP1B, MTSS2, MYO3A, NABP2, NDUFS6, NEUROD4, NFE2, NFKB1, NOL3, NOLC1, NOS1, NOTCH1, NPFFR2, NRBP1, NSF, NTM, NTRK3, OTX2, P2RX7, PAFAH1B3, PASK, PDCD6IP, PDE2A, PDE4A, PDE5A, PGR, PLEKHJ1, POLB, PPIF, PPM1M, PRKAG2, PRKD1, PRPF31, PSMC3IP, PTEN, RAB3GAP1, RANBP1, RC3H2, RCN1, REP15, RHCG, RHEB, RHOC, RIOK2, RNF135, RNF40, RORA, RPAIN, RPGRIP1L, RPL11, RPS5, RRAGC, SARDH, SARS2, SART3, SCAMP1, SEMA4A, SEPTIN12, SH3RF2, SHE, SIKE1, SLA2, SLC1A6, SLC22A5, SLC27A4, SLC8A1, SLC9A1, SMARCD3, SMC3, SMPD3, SMYD2, SNCA, SOS1, SPAG16, SREBF2, ST18, ST3GAL2, STAU1, STX16, TAB1, TCF3, TCIRG1, TCP1, TGFB2, TGFBR1, THOC1, TIMM13, TNRC6B, TP53BP1, TPR, TRAK2, TRIM37, TSPAN12, TTBK2, UBE2L6, UBXN2A, UCHL3, UTRN, VAPB, WNT5A, XRN2, YBX3, YEATS4, ZBTB1, ZFYVE27

Column: NIHMS1554664-supplement-Sup_DataSet_5.xlsx-GO_SCZ-Unnamed_29
Caption: top of the list by performing an incremental enrichment analysis (Methods, see Supplementary Data 4–**5**)  Supplementary Data 5 Gene ontologies of brain disorder risk genes based on cMAGMA
Genes (210): AACS, ABHD17A, ACAN, ACTR5, ADCY6, ADD2, AGO3, ALX4, AMFR, ANK3, ANKLE2, ANO2, AP1S1, AP2M1, AP3S2, ARC, ARHGAP1, ARHGEF2, ARMC7, ARRB1, ASNS, ATP13A1, ATP1A3, ATP6V0A2, BAX, BAZ2B, BIRC5, BMPR2, CACNA1A, CALM3, CALR, CALY, CAPN3, CARMIL2, CASP2, CAV1, CCAR1, CDC26, CDC42, CDK5R1, CECR2, CENPS-CORT, CHMP4B, CHRNB1, CHRNB2, COPS5, CORO1A, CRIPT, CTDP1, CTNNA2, CTNNB1, CTTNBP2, DAB2, DBH, DDX1, DDX6, DECR2, DNAH7, DSP, DYNC1LI2, DYNC2H1, ECT2, EIF2B1, EIF3E, EIF4A2, ELOVL6, EMC2, ENG, EPO, EPS15, EXTL2, EYA2, F7, FA2H, FER, FOXH1, GAL, GALNT2, GEN1, GNB3, GSAP, H3C15, HACL2, HBQ1, HIP1, HLTF, HTR1A, HTR2B, IFNA8, IGLL1, IGSF9B, IRAK3, JSRP1, KCNB1, KIF16B, KIF1A, KIF23, KLC3, LCK, LNX1, LRRC8E, LSM5, LSR, MAP2, MAPK8IP3, MAPT, MAST2, MCF2L2, MED1, MEGF8, MKKS, MRAP, MTMR3, MUC5B, MVB12B, MYH9, NCKAP5L, NDE1, NDUFB9, NDUFC1, NFKB2, NOD2, NPR1, NRBP2, NRXN2, OGG1, OLA1, OPCML, OSBPL8, PARP1, PCDH15, PCK1, PDE6H, PDE7A, PDP2, PDPK1, PHETA2, PIF1, PKIB, POLE2, POLQ, POLR2E, POLR3C, POT1, PPP1R9A, PRKAG2, PRMT5, PTGES3L-AARSD1, RAB10, RAB23, RAB3A, RAB40B, RABGGTB, REEP2, RFC1, RFWD3, RGS17, RHOB, RIF1, RIOK2, RNASEH1, RTN2, SAMD4B, SCN5A, SETD7, SIPA1, SIRT2, SLC25A12, SLC6A1, SLC9A1, SNAP25, SPAG17, SPAG5, SPRY1, SPTBN1, SRP54, SRR, SS18, STAT6, STK4, STX10, TAF10, TAF4, TBC1D10A, TBC1D17, TEC, TGFBR1, TIE1, TLR9, TOP2A, TOR1B, TRIM28, TRIOBP, TSHZ3, TSPAN2, TUT7, UBA7, UBQLN1, UGGT2, UGT8, USP33, USP36, UTP23, VAV3, VPS37D, VTI1B, WIPF1, WRN, YWHAE, ZFAND2B

Column: NIHMS1554664-supplement-Sup_DataSet_5.xlsx-GO_SCZ-Unnamed_30
Caption: top of the list by performing an incremental enrichment analysis (Methods, see Supplementary Data 4–**5**)  Supplementary Data 5 Gene ontologies of brain disorder risk genes based on cMAGMA
Genes (203): A4GNT, ABAT, ABCD2, ACAT1, ACTB, ACVR2A, ADCY5, AGAP3, AGO3, AKAP6, ALDOA, AMBRA1, AMD1, ANAPC7, ANGPT1, ANKRD27, ARHGEF4, ARL3, ARPP19, ATP2A2, AURKA, AVL9, B3GALT6, B4GALNT2, B4GALT5, BLK, BRINP1, BRIP1, CAD, CAPZA1, CASP3, CBARP, CD46, CDC14B, CEBPA, CHFR, CHMP7, CHRNA1, CKAP5, CLN3, CNOT2, CNTN2, COCH, DCAF1, DCC, DCHS1, DCTN3, DDX19B, DIAPH1, DICER1, DNAH17, DNAH5, DNAJB9, ECHDC1, EEF1A2, EFNA3, EGR1, ERBB4, FANCM, FGF10, FGFBP3, FGFR2, FLNC, FMN2, FOXC1, FYB2, GABRB1, GATA3, GEMIN5, GLG1, GLUL, GPLD1, GPR27, GPR62, GRPEL1, H2AJ, HARS2, HCN3, HDAC2, HDAC7, HEY1, HIF1A, HIPK2, HMBOX1, HMG20B, HNRNPD, IFT56, IST1, ITCH, ITGA8, KDM2B, KIF3A, KMO, LARGE2, LFNG, LRCH4, LUC7L3, MAP1LC3A, MAP3K7, MAP4, MAPK3, MAPK8, MAU2, MAX, MEF2C, MMAB, MMP2, MOB1A, MRTFA, MSTN, MTRF1L, MUL1, MYH14, MYO9A, MYOCD, NCS1, NDUFC2, NGFR, NLK, NME8, NSD3, NUCKS1, NUDC, NUMB, OGDH, PAX4, PAX5, PCDHB2, PDE4B, PDPN, PID1, POLRMT, POP7, PPIB, PPM1A, PPM1E, PPP1R16B, PRDM1, PRKD2, PSMC5, PTPN12, RAP1A, RBX1, RGS8, RHOA, RHOC, RNF181, RPS16, RPS27L, RPS3, RTN3, SAMD15, SAXO1, SBF1, SCRIB, SEC23IP, SFTPA1, SIPA1L3, SLC1A1, SLC22A3, SLC2A4, SLC47A1, SLC8A3, SLC9B2, SNCA, SNRNP70, SNX3, SORBS1, SOSTDC1, SPAG5, SQSTM1, SRC, SREBF1, ST8SIA6, STIP1, STUB1, STX17, STX4, SV2A, SYNDIG1, SYT16, TARBP1, TBC1D2, TCAP, TP73, TRAIP, TRAPPC3, TRIM8, TTC28, TWF2, TWSG1, UBAP1L, UBE2B, UBQLN4, UNC13D, USP45, VPS11, VPS28, WAPL, WDR1, WNT5A, ZBTB1, ZNF148

Column: NIHMS1554664-supplement-Sup_DataSet_5.xlsx-GO_SCZ-Unnamed_31
Caption: top of the list by performing an incremental enrichment analysis (Methods, see Supplementary Data 4–**5**)  Supplementary Data 5 Gene ontologies of brain disorder risk genes based on cMAGMA
Genes (196): ABI1, ACOT4, ACTR1A, ADAMTS2, ADCY6, ADORA1, AKR1B1, AKR1C2, ANK3, ANKMY2, ANXA2, AP1B1, AP2M1, APBA1, APC, APEX1, ASPM, ATG14, ATG7, ATM, ATP6V0E1, AURKA, AZIN2, B3GNT4, B4GALT3, BBC3, BET1, BLM, BNIP3L, BTBD1, CACNA1D, CACNA1I, CALM1, CALU, CAMK2D, CAMKK2, CAPZB, CARD11, CC2D2A, CDC42, CDH16, CDK5, CEP55, CHEK1, CHMP1B, CHRNA3, CIT, CLDN15, CLTB, CMA1, CNGA3, CNTN2, CPEB4, CTDNEP1, CYLD, DCDC2, DICER1, DLG1, DNAH10, DNAH11, DNAJB6, DNAL1, ECT2, EEA1, EFNA5, EFTUD2, EIF4A1, ENDOV, EPC2, EPHA5, EPHB6, EXOC4, EXT2, F2, FAM20C, FGF8, FGFR3, FOXA1, FOXRED1, FRS2, GATB, GIPC1, GLRA3, GNA13, GNAL, GOSR2, GPR37, GRIN2A, HAUS4, HCN1, HGS, HIP1R, HIPK2, HNRNPD, HYDIN, ID4, IL6R, ING3, IQGAP1, IRF1, ITSN2, KAT2B, KCNC2, KIF12, KIF23, KIF3B, KLHL20, LAMTOR3, LHX5, LRRTM3, MAP2, MAP6D1, MAPK3, MGST3, MMS19, MTERF3, MTMR12, NANOG, NDFIP2, NFATC3, NRP1, NTMT1, PCDHB3, PCDHB4, PDCD5, PHF21B, PIF1, PIGL, PKD2L1, PLCD3, PLOD3, PNKD, POLR2F, PPME1, PPP1R16B, PPP3CA, PRKCQ, PRKCZ, PRKN, PRMT1, PRPH2, PTEN, PURA, RAB14, RASGRF1, RBPJ, RFX3, RHOA, RNF213, RNF31, RNF8, RP1, RPA1, RPL6, RTN4, RXYLT1, SENP1, SGSM3, SHANK1, SIRT1, SLC27A6, SMC5, SMYD3, SNAP47, SQSTM1, SRSF5, STAMBP, STING1, STOX1, STX10, SYNM, TBC1D12, TCF15, TCF3, TERF1, TESC, TIMM9, TOM1L1, TOR1B, TRAF3, TRIP11, TYR, UGP2, VANGL2, VAV3, WBP11, WIPF3, WNT2B, XBP1, XRCC6, XXYLT1, XYLB, YBX3, YTHDC2, ZC3HAV1, ZNF345

Column: NIHMS1554664-supplement-Sup_DataSet_5.xlsx-GO_SCZ-Unnamed_32
Caption: top of the list by performing an incremental enrichment analysis (Methods, see Supplementary Data 4–**5**)  Supplementary Data 5 Gene ontologies of brain disorder risk genes based on cMAGMA
Genes (195): AANAT, ABHD17C, ABL2, ABTB1, ACOT1, ACTR1A, ADORA2A, AGBL5, AP1G1, APEX1, AREG, ARRB2, ART1, ASAP1, ATF4, ATG2A, B3GNT5, BAG1, C5, CACNB1, CACNB2, CAMK2B, CCNB2, CCT8, CDK5R1, CFAP251, CHD1L, CHD8, CHMP1B, CHMP4B, CIB1, CKB, CLASP2, COL11A1, COPA, CPEB1, CPNE6, CRAT, CRHBP, CSF3, CUL9, CWH43, CXXC1, CYP7B1, DDIT4, DHPS, DHRS4, DKK1, DNM2, DPAGT1, DRD1, EEF1D, EHD1, EIF5, EME1, EME2, ENDOG, EPHA1, FAAP20, FAM20C, FGF10, FGF21, FKBP14, FZD2, GAK, GALNT12, GIPC1, GLB1, GLI2, GLI3, GMCL1, GNAS, GNG2, GNLY, GRM1, GSTO1, GUCA1A, H3-3B, HCN1, HES1, HFM1, IGSF9B, IKBKB, INTS13, IRF3, JAK1, KAT7, KCNJ3, KDM6B, KEAP1, KIF20B, KLC4, LAT, LRWD1, LSM5, MAEA, MAN2A1, MAP2, MAP2K7, MAPK3, MEF2A, MEF2C, MOB1A, NAALAD2, NDC80, NDUFS8, NFATC3, NLRC4, NPPA, NPY5R, NRXN1, NUS1, P2RX5, PAPOLA, PCDH7, PCDHB5, PDGFB, PDGFRA, PEX5, PHKB, PHYH, PIAS2, PLCG1, POLR3H, POMC, PPARG, PPARGC1B, PPID, PPP1CC, PPP2R5D, PRDM1, PRKG1, PRPF40B, PSENEN, RAB11B, RACGAP1, RAD51, RANBP1, RANGAP1, RAPSN, RARS1, RC3H1, RERE, RFFL, RFXANK, ROBO1, ROCK1, RPGRIP1, RPL8, RPP25, RTN4RL1, SALL4, SFRP2, SIRT2, SLC25A11, SLC25A12, SLC44A3, SLC52A3, SLC8A1, SLC8A3, SMC3, SNRNP70, SOX5, SP3, SRRT, SSH2, STAC3, STAG3, STIM2, STX1A, SUPT4H1, SYBU, SYK, SYTL1, TAS2R4, TBC1D17, TCF3, TEK, TEKT2, TERF2, TGFBR1, TGFBR3, TP63, TRAF6, TTLL5, UBXN2B, UPF2, UQCRC2, USP22, VAC14, VMA12, VTI1A, WRAP53, XBP1, XRCC6
